Paper: PMC7467380
Source: Rummagene, which extracts columns of genes from supplementary tables. Genes are given as human symbols even where the study used another organism, and not in the table's order.

Column: aging-12-103783-s003..docx-0-Symbol
Caption: and protein metabolism (Table 3). All genes involved in these metabolism-related terms were extracted (**Supplementary Table 23**)
Genes (92): GLUL, ABCB11, MME, TXNRD2, COL9A1, COL12A1, ADSS1, ACE2, SLC36A4, TCIRG1, COL9A2, COL15A1, GLS2, XPNPEP2, COL11A1, ATP6V0C, TSPO2, COX7A1, CYC1, APOA2, COX8A, ALDH4A1, GOT1, ITIH3, NDUFS7, PTGES2, NDUFB7, TIMP1, KCNK5, KNG1, CELA1, CTRL, FDX1, COL14A1, COL3A1, COL4A3, CPA2, COL1A1, ABCA1, COL5A1, COL4A6, COX7B, COL21A1, COL5A2, COL1A2, NDUFB4, CPA3, SLC9A3, NDUFS6, C3, SLC7A9, SLC7A8, DPP4, LIPC, ANGPTL4, AKT1, NDUFA12, MEP1B, SERPING1, ATP1A1, APOA1, COL17A1, COL4A5, SERPINA5, COX6B2, COL28A1, UQCRQ, COL4A1, SERPINC1, UQCRB, ATP5PD, WFDC2, ABAT, NDUFB9, COX7C, SOAT2, CPB1, KCNQ1, NDUFC1, COL4A2, ATP6V1F, NQO2, GLRX5, APOC1, KCNE3, NDUFA2, NDUFA6, ATP6V0E1, HRG, NDUFS5, FETUB, COL6A3

Column: aging-12-103783-s001..docx-0-Symbol
Caption: and lipid metabolism (Table 2). We found 146 metabolism-related DEGs involved in these categories (**Supplementary Table 10**)
Genes (124): GCK, PLAT, AKR1D1, COL4A3, MVK, ALDH1B1, MMP2, ACE2, TINAGL1, CH25H, XPNPEP2, COL9A2, ADAM15, CYP1B1, ADAMTS4, CTH, ACSBG1, HDC, PLAAT3, ADAM33, SLC16A10, AGXT, CRIM1, SERPING1, COL5A3, CPE, ACSL1, SLC27A3, CPB2, ADAMTS1, AGMO, PTGIS, TDO2, ETFB, GATM, FGL2, ADAMTSL2, CYP2B6, CYP1A2, UQCRB, HSD17B12, CTSB, COMT, GCAT, C5, NDUFA12, SCRN2, NDUFB4, COXFA4L2, GBE1, ENPEP, FDX1, COL14A1, COX17, CFLAR, COX6B2, PLA2G2F, SDS, NDUFC1, A2M, GPT, SERPINE1, NDUFB2, BHMT, COX11, HRG, SLC27A6, ALAS1, COX7C, ATP6V0E1, PTGS2, C1R, CTSK, MGAM, GBA3, PSEN2, ACMSD, NDUFB3, HSD17B6, CYP2E1, HTRA1, ALDH8A1, COX7B, SLC27A2, SPOCK1, DMGDH, PYGM, MSMO1, PCSK5, CFD, HGF, NDUFA5, NDUFB6, GLRX2, CYP2J2, NDUFS5, NDUFA2, SI, INSIG2, COL28A1, NDUFA1, LACTB, ITIH4, SDSL, C1RL, ENPP3, CTSV, SHMT1, PCSK6, TFPI2, GZMA, GNMT, TIMP2, MMP25, PAMR1, NDUFS4, AOX1, CSTB, ATP1B2, PHEX, UQCRQ, SC5D, AOC1, COL4A4
